Paper: PMC12116433
Gene lists read by software from the paper's tables and supplementary files (Rummagene). Names were converted to human gene symbols, whatever the organism studied; row order is not kept.

Column: Table_1.xlsx-Table_S2-Module_blue
Genes (1864): AAK1 ABCA9 ABCB8 ABCD3 ABHD12 ABO ACAP1 ACAP3 ACBD3 ACBD5 ACD ACER2 ACKR5 ACMSD ACO2 ACOT13 ACOX3 ACOXL ACRBP ACSL4 ACTL10 ACVR2B ADAM32 ADAM8 ADAMTS6 ADAMTS7 ADAMTSL4 ADAMTSL5 ADAT2 ADGB ADGRA2 ADGRD1 ADPGK AFAP1 AFG1L AIG1 AKAP11 AKAP9 AKIP1 AKIRIN1 AKNAD1 AKR1E2 AKT1S1 AKT3 ALB ALDH1A3 ALDH3A1 ALDH3B1 ALDOB ALG1 ALG3 ALG8 ALLC ALS2 ALYREF AMBRA1 AMELX AMELY AMFR ANAPC13 ANGPTL3 ANHX ANK2 ANKEF1 ANKLE1 ANKRD2 ANKRD31 ANKRD36 ANKRD36B ANKRD9 ANTKMT ANXA8 AP1G2 AP1S3 APCDD1L APEX2 APOBEC3D APOBR APRT AQP7 ARF1 ARF6 ARFGAP1 ARHGAP10 ARHGAP5 ARHGAP8 ARHGEF12 ARHGEF15 ARHGEF33 ARSJ ARSK ARV1 ASB1 ASB7 ASIC4 ASPSCR1 ASTN2 ATG2B ATOX1 ATP13A3 ATP2A2 ATP5F1C ATP5F1E ATP6V0D2 ATP6V1C2 ATP9A ATR ATRIP ATRX AUTS2 AXDND1 B3GALT4 B3GNT6 B3GNT8 B4GALNT4 B4GALT3 BAG1 BAG2 BAK1 BATF3 BAX BBC3 BCL10 BCL2L1 BCO1 BCORL1 BEND2 BEND3 BET1L BICDL2 BIN2 BIN3 BIRC3 BIVM BLCAP BLOC1S4 BLTP1 BLVRA BLVRB BMF BNIP1 BOD1L1 BOLA1 BOLA2 BORA BORCS5 BORCS6 BPIFA3 BPIFB2 BPNT1 BRD10 BRI3 BRIX1 BROX BSDC1 BSPRY BTBD18 BTBD19 BTN2A2 BTNL3 BUB1B C10orf143 C11orf16 C11orf86 C12orf75 C14orf180 C16orf46 C17orf75 C19orf33 C19orf44 C19orf47 C1QTNF12 C1orf122 C1orf159 C1orf210 C1orf53 C2 C20orf203 C20orf204 C22orf31 C2CD3 C2orf81 C5orf24 C5orf63 C6orf141 C6orf15 C6orf62 C8orf74 C8orf76 C8orf88 CA1 CA3 CABP4 CACNA1S CACNG1 CACYBP CAGE1 CALCA CALCRL CALR CAMSAP1 CANT1 CANX CARD14 CARF CARMIL1 CASP4 CASQ2 CASR CASZ1 CATSPER2 CATSPERH CATSPERT CAVIN3 CBX8 CC2D1A CCDC117 CCDC125 CCDC13 CCDC137 CCDC14 CCDC141 CCDC148 CCDC157 CCDC169 CCDC171 CCDC172 CCDC182 CCDC183 CCDC186 CCDC187 CCDC22 CCDC24 CCDC30 CCDC33 CCDC38 CCDC60 CCDC61 CCDC7 CCDC85A CCDC88A CCDC88B CCDC88C CCDC89 CCKAR CCL17 CCL21 CCL22 CCL28 CCL7 CCM2L CCN2 CCND1 CCND3 CCPG1 CCR5 CCR6 CCSER2 CCT4 CCT6B CCT8 CCZ1 CCZ1B CD164 CD1C CD2 CD226 CD274 CD300LB CD3D CD6 CD68 CD7 CDC42BPA CDC50A CDCP1 CDH2 CDH26 CDH4 CDK9 CDKL2 CDRT15L2 CEACAM1 CEACAM3 CEACAM4 CEBPE CEL CELA2B CENPQ CEP112 CEP290 CEP41 CEP72 CFAP161 CFAP206 CFAP20DC CFAP410 CFAP46 CFAP57 CFAP90 CFAP99 CFD CGGBP1 CH25H CHCHD3 CHCHD7 CHD2 CHIC2 CHML CHMP4A CHMP5 CHMP6 CHRNA2 CHST15 CHTF18 CIMIP6 CIZ1 CKS2 CLCN3 CLCN6 CLDN1 CLDN14 CLDN9 CLEC10A CLEC16A CLEC2D CLIP4 CLPB CLYBL CMPK1 CMYA5 CNFN CNOT12 CNOT2 CNOT9 CNPPD1 CNTNAP3 COBLL1 COG3 COG6 COG7 COL11A1 COL1A1 COL5A3 COMMD5 COPS7B COPZ1 COQ2 COQ8A COX10 COX15 COX4I1 COX7C CPD CPEB4 CPN2 CPT2 CRABP2 CRAMP1 CRELD2 CREM CRYBB1 CRYGC CRYGD CRYZ CSAG3 CSF3 CSN2 CST2 CSTB CSTF1 CTC1 CTH CTNNB1 CTRB2 CUBN CUL4B CUL7 CWC27 CWF19L1 CXCL17 CXCR3 CXCR6 CYB561D2 CYB5R1 CYB5R5 CYP11B2 CYP1B1 CYP2D6 CYP3A5 CYP4A11 CYP4V2 CYSLTR1 CYSLTR2 D2HGDH DACT3 DARS2 DBF4B DCAF13 DCAF4 DCAF4L1 DCBLD2 DCDC1 DCPS DDOST DDX19A DDX19B DDX42 DDX50 DDX51 DDX53 DDX6 DECR2 DEFB108B DEFB118 DEPDC5 DEUP1 DHRS13 DHRSX DHX37 DHX58 DIO3 DIS3L2 DISP3 DKKL1 DLL3 DMC1 DMP1 DNAJB4 DNAJB9 DNAJC13 DNAJC17 DNAJC2 DNAJC21 DNAL1 DNASE2 DND1 DNLZ DNTTIP1 DOK2 DOK3 DOT1L DPEP3 DPP7 DPPA3 DRAXIN DRC2 DRC4 DSCC1 DTWD2 DUOXA2 DUSP11 DUSP15 DUSP5 DUSP9 DYNC1H1 DYNC2H1 DYNC2I1 E2F2 E2F4 EBPL ECHDC1 EDA EDAR EDC3 EDDM13 EDEM1 EDEM3 EDN2 EEF1AKMT2 EEF2 EEPD1 EFCAB11 EFCAB13 EFL1 EGFR EID3 EIF1B EIF4A2 EIF4G2 EIF4G3 ELF3 ELL3 ELMOD2 EMID1 EMILIN3 ENDOG ENDOU EPHB2 EPO EPRS1 EPSTI1 ERAP2 ERBB4 ERCC6 ERCC8 ERG28 ERMAP ERVV-1 ESCO2 ESPNL ESR1 ESR2 ETFDH EXOC6B F11 F2R F7 FAABTP FAAP100 FAAP24 FABP2 FAM110A FAM110D FAM120A FAM174C FAM181A FAM184A FAM199X FAM227B FAM229A FAM240C FAM50B FAM76B FAM9C FANCE FANCI FASN FASTKD5 FBXL5 FBXO11 FBXO17 FBXO2 FBXO36 FBXO39 FBXO4 FBXO9 FBXW10 FCER1A FCGR2B FCRL2 FCRLA FEM1A FERMT3 FGD3 FGD6 FGF23 FGF6 FGF7 FGFR1OP2 FGFR4 FHAD1 FHIP1B FHIP2A FHL5 FHOD1 FIP1L1 FITM1 FKBP10 FKBP6 FLACC1 FLG FLVCR1 FMO2 FMO5 FNBP4 FNDC3A FNIP1 FOLR2 FOLR3 FOXC2 FOXJ2 FOXP1 FOXP2 FOXP3 FRAT1 FRAT2 FRMD1 FRMD7 FRMD8 FSCN1 FTCD FUOM FUS FUT9 FXYD2 FXYD3 FYTTD1 FZD2 G6PC3 GAA GABPA GABRR2 GALM GALNS GAR1 GARIN1A GARIN1B GARNL3 GAS2L3 GATAD1 GBA3 GBP4 GBP5 GCC2 GCDH GCH1 GCNT4 GCNT7 GDF2 GGNBP2 GGT1 GHDC GIN1 GINS2 GIPC3 GJD3 GJD4 GK3 GLA GLB1L2 GLE1 GLI1 GLMP GLP1R GLRA2 GLRA3 GLYCTK GMEB1 GMPR2 GNA15 GNAS GNB4 GNGT1 GNL3L GNLY GNPAT GOPC GP1BA GPER1 GPHA2 GPHRB GPN3 GPR107 GPR135 GPR156 GPR45 GPR75 GPSM1 GPX2 GPX7 GRAMD1A GRAPL GRB7 GREB1 GRIK1 GRM4 GSE1 GSK3A GTF2H3 GTF2I GTPBP1 GTPBP3 GYS1 H1-10 H2AC11 H2AC13 H2AC14 H2BC10 H2BC15 H2BC8 H4C3 H4C9 HAPLN3 HAPSTR1 HAS3 HBD HCFC2 HDAC10 HDAC5 HDAC7 HDGFL1 HEATR4 HEATR5B HECTD1 HELB HELZ HEMK1 HEMK2 HERC1 HES6 HES7 HEXIM2 HEYL HIKESHI HINT3 HLA-DQB2 HMGA2 HMHB1 HNF1B HNRNPR HOOK3 HOXA7 HOXB4 HOXC8 HOXD9 HP HPGD HPR HSD17B12 HSD17B6 HSD3B7 HSF1 HSP90B1 HSPA12A HSPA1L HSPA9 HTR6 IBSP IER5 IFI44 IFNL1 IFT140 IFT38 IFT43 IFT46 IFT54 IFT56 IFT70B IGDCC3 IGF2BP3 IGFN1 IGSF9 IHH IKBKE IL11 IL12RB1 IL17C IL1B IL27 IL34 IL36RN IL37 IL38 IL5 IL6ST ING2 INSL3 INSYN2A IPMK IQCC IRAK1 IREB2 IRS4 ISM2 ISY1 ITGB3 ITGB7 IYD JAGN1 JAK3 JAML JUN KAT14 KATNBL1 KAZALD1 KBTBD2 KCMF1 KCND1 KCNJ15 KCNJ5 KCNK5 KCNK6 KCNQ1 KCNRG KCP KCTD20 KCTD9 KDELR1 KDM6B KHDRBS1 KIAA0825 KIF18B KIF1A KIF20B KIF25 KIF26A KIF26B KIF5B KITLG KLC3 KLC4 KLHDC1 KLHL14 KLHL20 KLK1 KLK12 KLK2 KLK3 KLRG1 KMT2A KMT2D KRABD5 KRAS KRT15 KRT31 KRT4 KRT81 KRT83 KRTAP10-11 KRTAP4-5 KRTCAP2 LAIR2 LAMC3 LARP4 LARS2 LCE3D LCMT2 LCN10 LCN2 LCN6 LCN8 LCP2 LDAF1 LDB1 LDHD LELP1 LENG9 LETM2 LGI2 LGR6 LHB LHX3 LIN28A LMAN1 LMNB1 LOC100129098 LOC100288966 LONP1 LPAR3 LPCAT3 LRBA LRR1 LRRC38 LRRC55 LRRC71 LRRC74A LRRD1 LRWD1 LSAMP LSM12 LSM3 LSM5 LSM7 LSMEM1 LSMEM2 LSP1 LTAP1 LTB LTC4S LTK LUZP2 LY6G5C LYG2 LYST LZIC LZTS1 MAB21L2 MAB21L4 MACO1 MAD1L1 MAFB MAGED2 MAGIX MAGOH MAMSTR MAP2K6 MAP3K14 MAPDA MAPKBP1 MARCHF6 MARVELD1 MATN1 MATN3 MATN4 MBNL2 MCEE MCF2L MCPH1 MDC1 MDFI ME1 MED27 MED8 MEDAG MEF2A MEFV MEIG1 METTL2B METTL4 METTL9 MEX3A MEX3D MFAP2 MFAP3 MFN1 MGAM MGARP MGAT4C MIB1 MICAL1 MICB MIMS1 MINDY2 MISP MKNK1 MKRN3 MLPH MMAB MMP15 MMP19 MMP24 MMP25 MND1 MNMIP1 MORC2 MORF4L2 MORN3 MPP3 MRGPRX4 MROH1 MRPL11 MRPL13 MRPL43 MRPL46 MRPL52 MRPL57 MRPS2 MRPS28 MSANTD1 MSH3 MSI1 MSRB2 MSS51 MSTN MSX2 MTA1 MTG2 MTIF3 MTMR9 MTNAP1 MTRF1 MUC13 MUC20 MUC3B MUC4 MUC5AC MUC8 MVB12A MX1 MXD3 MXRA5 MYBBP1A MYBPC3 MYCN MYCT1 MYL10 MYL6 MYL9 MYNN MYOG MYOZ3 MYPN MYRFL MYZAP NAALADL2 NAB1 NACA2 NACC1 NADK NAF1 NANOG NAP1L4 NAPSA NAXE NBPF3 NCAPG NCOA3 NCOA5 NCR2 NDUFA13 NDUFB1 NDUFB10 NDUFV3 NECTIN4 NEU2 NEURL2 NEURL3 NFIA NFIB NHERF2 NHLRC2 NHLRC4 NIFK NIP7 NIPA2 NIT1 NKAIN1 NKAIN3 NKAP NKAPL NKTR NKX2-1 NKX3-1 NKX6-1 NLGN3 NMUR1 NNMT NOAZFP NOC2L NOC4L NOL4L NOM1 NONO NOP56 NOTUM NOXO1 NPEPL1 NPFFR1 NPHS1 NPR1 NPRL3 NR4A1 NR6A1 NRARP NRF1 NRG4 NRL NSDHL NT5C NT5DC4 NTAN1 NTAQ1 NTF3 NUCB1 NUCB2 NUCKS1 NUDT16L1 NUP133 NUTM2B NXNL1 NYNRIN OCIAD1 ODF2 OGA OGFOD3 OLAH OPA3 OR13C4 OR1F1 OR2H2 OR3A3 OSBPL10 OSCAR OTOF OTUD4 OXER1 OXLD1 P2RX1 P2RX4 P2RY6 PACRGL PAFAH1B2 PAH PAIP2 PAPPA PAPPA2 PAQR3 PARP11 PARP16 PARPBP PAX8 PBX4 PCBD2 PCBP3 PCDH1 PCDH11X PCDH12 PCDHA10 PCDHB11 PCDHB6 PCDHB7 PCDHB9 PCDHGA10 PCGF1 PCK2 PCNP PCNX3 PCNX4 PCYT1B PCYT2 PDE12 PDE5A PDE7B PDGFB PDIA5 PDIK1L PDK1 PDLIM2 PDS5B PEAK1 PFAS PGBD3 PGBD4 PGM2 PHF12 PHF3 PHIP PHLDA1 PI16 PIGG PIK3C2A PIKFYVE PIP5KL1 PITX2 PIWIL1 PKD2L1 PKDREJ PKN2 PKN3 PLA2G15 PLA2G4F PLA2G5 PLA2R1 PLAAT2 PLAAT5 PLAC9 PLAGL1 PLAUR PLB1 PLCH1 PLCXD1 PLEKHA8 PLEKHG6 PLK5 PLXNA3 PMEPA1 PMM2 PNKD PNLIPRP2 PNRC2 POC1A POFUT2 POFUT3 POLA2 POLD1 POLD2 POLR1E POLR2D POLR2L POLR3B POLR3D POLR3E POLRMT POMZP3 POP1 POR POU1F1 POU2AF2 POU2F2 POU3F3 POU5F1B PPCDC PPCS PPDPF PPIC PPM1K PPP1R11 PPP1R15A PPP1R35 PPP4C PPP4R3A PPRC1 PPT2 PRAMEF12 PRAP1 PRDM14 PRDM9 PRDX3 PRDX4 PRH1 PRKAB1 PRKG2 PRMT1 PRMT7 PROCR PRODH2 PROK2 PRPF40B PRR15 PRR32 PRSS22 PRSS23 PRSS33 PRSS50 PRSS58 PRX PSAP PSG11 PSIP1 PSMA8 PSMD5 PSPH PTBP3 PTCHD1 PTGDR2 PTGFRN PTGIR PTK6 PTMS PTPN1 PTPN23 PTPRB PTPRJ PUM2 PURA PURG PUS1 PUS7 PUSL1 PXMP4 PYCR3 PYGO1 QPCTL QRICH1 QTRT2 R3HCC1L RAB23 RAB30 RAB39A RAB40A RAB40AL RABEP2 RABL3 RAD18 RAD21L1 RAD51 RAD52 RAD9A RAD9B RAG2 RALGAPA2 RALGAPB RANBP10 RANBP3L RAP1GDS1 RAP2C RASA4 RASEF RAX RAX2 RB1CC1 RBKS RBM25 RBM3 RBM42 RBP2 RBSN RC3H1 RCOR3 RDH13 RDH8 RDM1 REC114 REEP4 REM2 RER1 RETSAT REXO4 RFC2 RFC4 RFESD RFPL1 RFWD3 RFX7 RGS11 RHBDL3 RHCE RHEX RHOT1 RICTOR RIPK2 RIPPLY3 RMC1 RNASEL RNF103 RNF151 RNF152 RNF166 RNF17 RNF207 RNF212 RNF216 RNF26 RNF32 RNFT1 RNPC3 ROR2 RORA RPH3AL RPL22L1 RPL23 RPL36A RPP14 RPS10 RPS23 RPS27L RRAGC RRP7A RRP9 RSBN1L RSKR RSL1D1 RSPH3 RSRC1 RTF2 RTL9 RXYLT1 S100A9 S100P S1PR2 SAC3D1 SAMD15 SAP130 SAXO4 SBNO1 SBSN SCAMP3 SCAND1 SCD5 SCEL SCGN SCN1A SCNN1A SCUBE3 SCYL2 SDF2 SDHAF1 SDHAF2 SDHAF3 SDHD SDK1 SDK2 SEC62 SELENOO SEMA3G SEMA6C SEMG2 SENP1 SENP5 SENP7 SEPSECS SEPTIN11 SEPTIN6 SERPINA10 SERPINA12 SERPINA9 SET SETD1A SF3B4 SFRP5 SGCD SGMS2 SH2D3A SH3BGRL3 SHCBP1L SHISA3 SHMT2 SHPK SIAH1 SIGLEC6 SIGLEC7 SIKE1 SIVA1 SKI SKIL SKP2 SLAIN2 SLAMF6 SLAMF8 SLC10A1 SLC10A3 SLC12A1 SLC13A2 SLC15A1 SLC17A8 SLC18A2 SLC19A2 SLC1A2 SLC22A8 SLC23A3 SLC25A10 SLC25A19 SLC25A28 SLC25A38 SLC25A40 SLC25A53 SLC30A10 SLC30A4 SLC30A6 SLC34A1 SLC35D1 SLC35F4 SLC35F6 SLC35G2 SLC37A2 SLC37A4 SLC4A11 SLC50A1 SLC51B SLC5A5 SLC61A1 SLC66A1 SLC6A19 SLC6A2 SLC6A4 SLC9A8 SLCO1B1 SLFN13 SLFN5 SMAD2 SMARCB1 SMARCC2 SMCO1 SMG1 SMYD1 SNAI2 SNAPC2 SNRPB SNRPD1 SNX13 SNX21 SNX24 SORL1 SOX17 SOX5 SOX6 SP5 SP8 SPACA4 SPAG5 SPATA31C2 SPATA31G1 SPATA6L SPEM1 SPHK2 SPI1 SPIRE1 SPOCD1 SPPL2B SPRR4 SPTLC3 SPTY2D1 SQLE SRA1 SRF SRGAP2B SRL SRRD SRSF3 SSC4D SSH1 ST14 ST3GAL3 STARD10 STARD13 STIMATE STK16 STK26 STK4 STPG3 STRA6 STRAP STRIT1 STX19 STX5 STX8 STXBP6 SUCLG1 SUFU SULT2B1 SUN3 SUPT16H SURF2 SUV39H1 SUV39H2 SUZ12 SVEP1 SYCE1L SYCE3 SYCP2 SYCP3 SYPL2 TAB3 TACO1 TAF11 TANGO2 TARBP2 TAS2R19 TAS2R45 TAT TAX1BP3 TBATA TBC1D10C TBC1D26 TBCCD1 TBCEL TBL3 TBX1 TBX15 TBX18 TBXT TCAIM TCAP TCEANC2 TCERG1 TCIM TCP10L TEK TESK1 TET3 TEX48 TFAP2D TFAP4 TGS1 THBS3 THBS4 THEM4 THOC5 THOC6 THRAP3 THRSP TIFA TIGD3 TIGD6 TIGD7 TIMM21 TIMM8A TINCR TIPE2 TJP3 TLE2 TLE3 TLE6 TM2D1 TM9SF3 TMC5 TMEM101 TMEM106B TMEM11 TMEM115 TMEM131 TMEM138 TMEM143 TMEM208 TMEM238L TMEM245 TMEM255B TMEM33 TMEM39B TMEM45A TMEM62 TMEM72 TMEM86A TMEM86B TMEM88 TMEM95 TMLHE TMPRSS6 TMTC3 TNF TNFSF10 TNIK TNKS2 TNNI3K TNP1 TNRC18 TOM1L1 TOP3B TP53TG5 TPD52L3 TPGS1 TPR TPRKB TRA2B TRAF7 TRAPPC12 TRAPPC5 TRDMT1 TRIM23 TRIM63 TRIM68 TRIML2 TRIQK TRMT1 TRMT1L TRMT44 TROAP TRPC4AP TRPM2 TRPV2 TRPV4 TRUB2 TSACC TSEN2 TSGA13 TSHZ2 TSKS TSKU TSLIG3B TSPAN10 TSPAN2 TSPAN9 TSPYL6 TSR3 TTBK1 TTC12 TTC34 TTI2 TTN TUBGCP6 TUFM TUFT1 TXNDC15 TXNRD1 TXNRD3 TYW1 TZMP1 U2AF1L4 UBA1 UBA2 UBA6 UBAC2 UBE2B UBE2C UBE2D3 UBE3D UBL4B UBN1 UBQLN4 UBR4 UFM1 UGGT2 ULBP3 ULK4 UMPS UPF1 UPF3B UQCC2 UQCC5 URB1 UROD USP28 USP44 USP49 USP6 USP6NL UST UTP20 UTRN UTS2R UVSSA UXS1 VARS1 VAV2 VCX2 VEGFA VEPH1 VGLL2 VIL1 VILL VIPR2 VKORC1 VNN2 VPS26C VPS8 VPS9D1 VRK3 VSX1 VWA8 WARS2 WASHC1 WDCP WDHD1 WDR18 WDR19 WDR31 WDR4 WDR73 WDR83 WDR87 WDR90 WFDC10A WFDC12 WFDC6 WHAMM WIPI1 WNT2 WNT9A WRAP73 WRNIP1 WTIP WWC2 XKR6 XKR7 XPO4 XRCC5 XRN2 XRRA1 XYLB XYLT2 YARS1 YBX2 YDJC YIPF2 YIPF3 YME1L1 YOD1 YTHDC1 YTHDF3 ZBTB21 ZBTB25 ZBTB43 ZBTB44 ZBTB49 ZBTB8B ZC3H8 ZCCHC9 ZDHHC1 ZDHHC15 ZDHHC17 ZDHHC19 ZDHHC24 ZDHHC4 ZDHHC8 ZEB1 ZFAND2B ZFAND5 ZFAT ZFHX4 ZFP1 ZFP2 ZFP41 ZFP69 ZFR ZFYVE21 ZKSCAN4 ZKSCAN8 ZMAT5 ZMYND11 ZMYND8 ZNF100 ZNF117 ZNF12 ZNF124 ZNF134 ZNF138 ZNF169 ZNF175 ZNF195 ZNF214 ZNF215 ZNF222 ZNF226 ZNF234 ZNF24 ZNF248 ZNF251 ZNF253 ZNF257 ZNF264 ZNF268 ZNF277 ZNF280C ZNF282 ZNF284 ZNF287 ZNF296 ZNF320 ZNF322 ZNF324B ZNF341 ZNF343 ZNF345 ZNF347 ZNF358 ZNF37A ZNF385C ZNF396 ZNF414 ZNF417 ZNF431 ZNF439 ZNF442 ZNF445 ZNF461 ZNF468 ZNF469 ZNF470 ZNF473 ZNF479 ZNF483 ZNF503 ZNF524 ZNF528 ZNF544 ZNF547 ZNF550 ZNF556 ZNF561 ZNF577 ZNF581 ZNF586 ZNF595 ZNF614 ZNF625 ZNF638 ZNF644 ZNF664 ZNF670 ZNF671 ZNF672 ZNF674 ZNF675 ZNF681 ZNF682 ZNF687 ZNF704 ZNF710 ZNF717 ZNF718 ZNF732 ZNF763 ZNF77 ZNF771 ZNF780B ZNF79 ZNF80 ZNF800 ZNF829 ZNF843 ZNF846 ZNF85 ZNF850 ZNF883 ZNF891 ZNF90 ZNF93 ZRANB2 ZSCAN12 ZSCAN5A ZSWIM4 ZSWIM5 ZXDA

Column: Table_1.xlsx-Table_S3-gene
Genes (965): AAGAB AASDH ABCC10 ABHD17B ABLIM1 ACAT2 ACO2 ACOT13 ACP1 ACTB ACTR1A ACVR1C ACYP2 ADAM23 ADAM33 ADARB1 ADD2 AGAP4 AHCY AHNAK2 AHSA1 AJAP1 AK6 AKAP13 ALAS1 ALDH3A2 ALDOA ALDOC ALMS1 ALS2 AMOTL2 AMPH AMZ2 ANK2 ANKMY2 ANKRD12 ANKRD13D ANKRD33B ANKRD36 ANKRD36B ANKRD9 ANXA4 ANXA6 AP1M1 AP1S2 AP2M1 APLP2 APMAP APOO AREL1 ARF5 ARHGEF25 ARHGEF9 ARID1A ARK2C ARMCX2 ARPC1A ARPC3 ASB12 ASB3 ASNS ASPHD2 ATF6 ATF7IP ATG12 ATP1A1 ATP1B2 ATP2A2 ATP5F1A ATP5F1B ATP5PB ATP6V0D1 ATP6V1B2 ATP6V1D ATP6V1E1 ATP6V1G2 ATP6V1H ATP8B1 ATP9A ATP9B ATRN BBX BCCIP BCL11B BCL2 BCL2L2-PABPN1 BCL7A BEX4 BICRAL BMPR2 BORCS5 BPGM BRAF BRD2 BSCL2 C11orf96 C1orf216 C3orf38 CA10 CABP7 CACNB1 CALY CAMK1D CAMSAP2 CANX CAP2 CAPRIN2 CARM1 CARMIL1 CASD1 CASKIN1 CBARP CBFA2T2 CBL CBX4 CBX5 CCAR2 CCDC142 CCDC152 CCK CCND2 CCNDBP1 CCNT1 CCNY CCT2 CCT3 CCT4 CCT7 CCT8 CD9 CD99L2 CDC123 CDC37 CDC42BPA CDC42SE1 CDC42SE2 CDK10 CDK17 CDK7 CEBPD CEP164 CEP85L CEP97 CEPT1 CFAP36 CHCHD2 CHGB CHI3L1 CHMP2A CHP1 CHRM1 CHRM3 CIPC CKMT1A CLSTN2 CMIP CMPK1 CNBP CNN3 CNTRL COA1 COA8 COG3 COL24A1 COL27A1 COL4A2 COL5A3 COL6A1 COPG1 COPS3 COPS4 COPS5 COPS6 COQ9 COX4I1 COX6A1 COX6B1 CRAMP1 CREBBP CREG2 CRY2 CSAD CSMD2 CSNK1G2 CSNK2B CSRNP1 CTNNA2 CUL1 CUL3 CUTC CUX1 CWC27 CYP46A1 CZIB DAAM1 DAD1 DAPK1 DBT DCAF13 DCAKD DCHS1 DCLRE1C DCTN6 DDI2 DDX1 DDX17 DDX59 DEMA1 DHCR24 DHRS7B DHX29 DIP2A DIS3L DLD DLGAP4 DMAP1 DNAJA4 DNAJB6 DNAJC1 DNAJC3 DNAJC7 DND1 DOCK10 DOK6 DPH3 DRAM2 DRC11 DRC9 DSTN DTNBP1 DTX3 DUSP5 DUSP6 DUSP8 DVL1 DVL2 DYNC1I1 DYNLT2 EAPP ECI2 EEF1A1 EEF1G EFEMP1 EFHC2 EFR3B EGFR EHBP1 EHMT1 EIF2B1 EIF2B3 EIF3D EIF3H EIF3K EIF4A3 EIF4G2 EIF4H ELAVL2 ELAVL3 ELFN2 ELL2 ELMO1 ELP1 EMB EMC2 EMC3 EMC7 ENC1 ENO1 ENO2 EOLA2 EP300 EPB41L4B EPC1 EPDR1 EPG5 EPS15L1 ERC2 ERCC3 ERGIC1 ERLIN2 ESF1 EXOC6B FABP3 FABP5 FAM107B FAM161B FAM162A FAM168B FAM43A FAM50A FBXL17 FBXO7 FBXW12 FGF13 FHL2 FHOD3 FIBCD1 FIBP FIGNL1 FIP1L1 FIS1 FLRT1 FOXO6 FOXP1 FRRS1L FUNDC2 FXR1 FYTTD1 FZD3 FZD8 GABARAPL2 GABBR1 GABRA5 GABRB1 GALNT18 GAREM1 GAS2L1 GATB GCNT7 GGA3 GGNBP2 GLCE GLG1 GLIS1 GLO1 GLOD4 GLS2 GLUD1 GMFB GMPR2 GNG2 GNG3 GOLGA2 GOLGA5 GOT1 GPHRA GPI GPR37 GPRASP1 GRHL1 GRIA1 GRIN2B GRK3 GTF2E2 GUCY1A2 GUCY1B1 HAGH HARS2 HAUS2 HDDC2 HHIP HIC2 HIVEP3 HLTF HMG20A HMGN2 HNRNPH2 HS3ST2 HS6ST2 HS6ST3 HSD17B7 HSPD1 IARS2 ID2 IDH3A IFI6 IFNAR2 IGF2BP2 IGFBP7 IGIP IK IL1RAPL1 ILF2 ILKAP IMMT IMPDH2 INO80C INO80D INPP5F INSIG2 INTS12 INTS3 IPO11 IQSEC1 IRF2BP2 ITM2B ITM2C ITPR1 JAK1 KARS1 KAT6B KAZN KBTBD11 KBTBD6 KCNA1 KCNG1 KCTD13 KDELR1 KDM1A KDM3A KDM7A KHSRP KIAA0232 KICS2 KIF1B KIF21A KIF5A KIFAP3 KIFBP KL KLC1 KLF9 KLHDC10 KLHL24 KLHL8 KMT2D KMT2E KNOP1 KRR1 L1CAM LAMP1 LAMTOR4 LANCL1 LAP3 LARP1 LCOR LDB3 LDHB LENG8 LEPROTL1 LETMD1 LGALS1 LGI1 LMBRD1 LMLN LMO2 LPP LRP12 LRP3 LRRC23 LRRC49 LSM7 LZTS1 MACF1 MACROH2A1 MAFK MAGI3 MANBAL MANEAL MAP1B MAP1LC3B MAP2K1 MAP4 MAPKBP1 MARF1 MARK4 MAST4 MBTPS1 MCTP1 MDH1 MDH2 MDN1 ME3 MED13L MED16 MED25 MED9 MEF2A MEIS2 MET METTL3 MFN1 MIA3 MICU1 MIF MINDY1 MINK1 MKKS MKLN1 MKNK1 MMADHC MMD MMGT1 MMUT MORF4L2 MPV17L MRFAP1L1 MRPL15 MRPL27 MRPS17 MRPS28 MSANTD4 MT-CO3 MTCH2 MTFR1L MTHFR MTNAP1 MTURN MTX2 MXI1 MYH10 MYL12A MYL6 MYLIP MZT2B NAA20 NADK2 NAE1 NAMPT NAP1L5 NAV2 NBR1 NCOA7 NCOR2 NDRG4 NDUFA10 NDUFA13 NDUFAF2 NDUFB1 NDUFS3 NDUFS5 NDUFV1 NDUFV2 NECAP1 NEFL NEGR1 NEUROD1 NFIB NFIC NFKBIA NFS1 NFU1 NHLH2 NIT2 NME1 NOVA1 NOVA2 NR1D1 NRBF2 NRCAM NRN1 NRP1 NRXN2 NSL1 NSMCE1 NSUN6 NTRK2 NUDT9 NUP107 NUP50 NUP54 NVL OAZ1 OGA ORC3 OSBPL7 OSGEP OTUD7A OXSM P4HTM PABPC3 PAK2 PBX1 PCBP1 PCDHGA1 PCLO PCMT1 PCSK5 PCYOX1L PDCD6 PDCD6IP PDGFA PDK3 PEA15 PEDS1 PEF1 PET100 PEX5L PFDN2 PFDN5 PFKM PGAP4 PGF PGRMC1 PHB1 PHB2 PHLPP2 PHTF1 PHYKPL PIDD1 PIGT PIGU PIKFYVE PITHD1 PITRM1 PKIB PKN2 PLAGL1 PLCL1 PLEKHA5 PLGLB1 PLK2 PLPBP PLSCR3 PLXDC2 PNMA2 POLR1B POM121C POP4 PPA1 PPARD PPFIA4 PPFIBP1 PPIA PPIB PPM1G PPP1R14C PPP1R7 PPP2CB PPP2R1A PRC1 PRDM2 PRDX1 PRDX2 PRDX3 PRDX5 PREP PRKACB PRKDC PRPF40A PRPS1 PRR11 PRR3 PSAP PSENEN PSMA1 PSMA3 PSMB2 PSMB3 PSMB6 PSMB7 PSMC3 PSMC5 PSMD1 PSMD10 PSMD12 PSMD4 PSMD6 PSMD8 PSMG1 PTGES3 PTGS1 PTH2R PTN PTPN4 PTPRJ PTPRK PTPRO PTPRS PTTG1 PUM1 QNG1 RAB11B RAB11FIP3 RAB3C RAB3GAP1 RAB6B RABAC1 RABEP1 RACK1 RAD51C RAF1 RAI1 RALBP1 RALGAPA2 RALGAPB RARS1 RASGRF2 RBM25 RBMS1 RBMS3 RBX1 RCOR3 REEP1 REEP5 REPS2 REXO2 RFX1 RGMA RGPD3 RGS20 RGS7BP RHOB RHOQ RIDA RIMBP2 RIMOC1 RIOK3 RND3 RNF150 RNF175 RNPC3 RPA2 RPL10A RPL11 RPL18A RPL3 RPL36AL RPL37A RPL8 RPLP2 RPN1 RPRD1A RPS15 RPS16 RPS23 RPS4Y1 RPS6KA5 RPS6KC1 RRAGA RSPH10B RSRC1 RTN1 RTN4 RTRAF RUFY3 RUNDC1 S100A13 S100B SAFB2 SAMHD1 SAP18 SARNP SCN2B SCOC SCRIB SDHB SEC22A SEC61G SECISBP2L SEH1L SELENOI SELENOS SEMA5A SEMA6A SEMA6D SEPTIN8 SERPINB6 SESN2 SETBP1 SETD6 SETX SF3B4 SFT2D2 SFXN4 SGCE SGIP1 SGSM2 SH3RF1 SHANK3 SHOC2 SIRPA SKI SLC16A14 SLC16A6 SLC1A2 SLC20A1 SLC22A3 SLC23A2 SLC25A23 SLC25A46 SLC25A5 SLC26A6 SLC35G2 SLC39A10 SLC44A5 SLC4A7 SLC60A1 SLC7A14 SLC9A6 SLF1 SLF2 SLFN5 SLIRP SLIT1 SMARCD1 SMC3 SMG7 SMIM13 SMIM43 SMS SMURF2 SNN SNX30 SOD1 SOD2 SORT1 SOX5 SPATA2L SPATA7 SPG11 SPOCK1 SPTBN1 SRCIN1 SRGAP2B SRGAP2C SRGN SRI SRP54 SRSF6 SSBP1 SSH1 ST8SIA2 STK17B STOML2 STOX2 SULF2 SUMO3 SUPT16H SUPV3L1 SUZ12 SYMPK SYN3 SYNJ2 SYT13 SYT6 TACC1 TAF3 TAF7 TALDO1 TARBP1 TBC1D7 TBL1X TBL1XR1 TCEAL7 TCF25 TDRD9 TENM3 TERF2IP THSD4 THYN1 TIGD1 TIGD7 TIMM50 TIMMDC1 TIPRL TKT TM2D2 TMED3 TMEFF2 TMEM126A TMEM126B TMEM135 TMEM178A TMEM25 TNFRSF10B TNRC6C TOMM34 TRA2A TRAPPC12 TRAPPC5 TRAPPC6B TRIM14 TRIM23 TRIM37 TRIP11 TRMT5 TRO TSLIG3A TSN TSR1 TTBK2 TTC19 TTC8 TTC9B TUB TUBA1B TUBA1C TUBA4A TUBB TUBB2A TUBB3 TUBB4A TUBB4B U2AF1 U2AF2 UBA1 UBASH3B UBC UBE2D4 UBE2QL1 UBFD1 UBLCP1 UBN1 UBR7 UBXN2A UBXN4 UCHL1 UFD1 UHMK1 UNC13A UNC13B UNC13C UPRT UQCRC2 UQCRFS1 USF3 USO1 USP4 USP42 UTP23 UVSSA VAMP7 VDAC1 VDAC3 VPS26B VPS28 VPS29 VPS50 VTI1B VWA3A WASHC3 WDR37 WDR7 WDR70 WNK3 WWC3 XAF1 XRCC2 YBX3 YIPF2 YPEL5 YWHAH ZBTB4 ZBTB7A ZC3H7B ZDHHC17 ZDHHC23 ZDHHC4 ZFAND2A ZFAND5 ZFC3H1 ZFP92 ZFPM2 ZMYM5 ZNF10 ZNF195 ZNF266 ZNF285 ZNF33A ZNF415 ZNF462 ZNF493 ZNF503 ZNF512 ZNF548 ZNF562 ZNF573 ZNF611 ZNF777 ZNF800 ZNF827 ZNF883 ZNHIT3 ZNHIT6

Column: Table_1.xlsx-Table_S4-PPI
Genes (47): AHSA1 ATF6 BAK1 BAX BCL2 BIRC3 CASP4 CD274 CDC37 CDK9 CHMP2A CHMP4A CHMP6 COL1A1 E2F4 EGFR FOXP3 GAR1 H2AC14 H2BC10 H2BC15 H2BC8 H4C3 H4C9 HP HSP90B1 IKBKE IL1B JUN LCN2 MDH1 MEFV METTL3 NFKBIA NOP56 NR4A1 PDCD6IP PKN2 RSL1D1 SDHB SMAD2 SMURF2 SUZ12 TNF TNFSF10 UBE2D3 VPS28

Column: Table_1.xlsx-Table_S4-LASSO
Genes (7): CHMP2A HSP90B1 IL1B IL37 METTL3 RPL3 WFDC12

Column: Table_1.xlsx-Table_S4-SVM
Genes (7): CHMP2A EGFR FOXP3 GBP5 MDH1 PKN2 SESN2

Column: Table_1.xlsx-Table_S4-RF
Genes (46): BAK1 BCL2 BIRC3 CA1 CASP4 CD274 CHMP2A COL1A1 CUL4B E2F4 EGFR FOXP3 GALNS GAR1 GBP5 GGT1 H2AC14 H2BC8 H4C3 H4C9 HP HSP90B1 IGF2BP3 IKBKE JUN LCN2 MDH1 MEFV METTL3 MINK1 NFKBIA OGA PAH PDCD6IP PKN2 POLA2 RSL1D1 S100A9 SESN2 SIAH1 STK4 SUZ12 TIFA TNF VPS28 WFDC12

Column: Table_1.xlsx-Table_S5-mRNA; Table_1.xlsx-Table_S6-Target
Genes (5): CHMP2A EGFR HSP90B1 MDH1 PKN2

Column: Table_1.xlsx-Table_S6-TFs
Genes (16): ATF3 FOXA1 GATA2 GTF2B JUND MYC NFYA NFYB NR2F2 SIX5 SP1 STAT1 STAT3 TEAD4 UBTF USF2
